Paper: PMC4384109
Gene lists read by software from the paper's tables and supplementary files (Rummagene). Names were converted to human gene symbols, whatever the organism studied; row order is not kept.

Column: biomolecules-05-00020.nxml--Disease
Genes (5): CCL5 TNFSF13B IL6 IRF4 CXCL12
